Paper: PMC12406042
Source: Rummagene, which extracts columns of genes from supplementary tables. Genes are given as human symbols even where the study used another organism, and not in the table's order.

Column: SC-016-D5SC03122B-s001.pdf-5-Ref
Genes (13): RPS13, RPS15, RPS16, RPS17, RPS18, RPS19, RPS20, RPS21, RPS23, RPS24, RPS25, RPS26, RPS27
